Paper: PMC8016736 (part 1 of 3)
Gene lists read by software from the paper's tables and supplementary files (Rummagene). Names were converted to human gene symbols, whatever the organism studied; row order is not kept.

Column: NIHMS1664991-supplement-1664991_Supp_Tab2.xlsx-SME_Multivariate_Stats-Gene; NIHMS1664991-supplement-1664991_Supp_Tab2.xlsx-Statistical_Bias-Gene
Caption: bands, with a high proportion associated with 2–4 Hz delta band oscillations (Fig. 2a; **Supplementary Table 2**)  Memory Biomarkers - Gene expression statistics and gene association.All statistics for genes correlated with each brain oscillation and database for association with previous studies
Genes (742): GDPD4, DEUP1, NUP98, SLC22A4, ESM1, CHIT1, CTDSPL, PTGES3, LIMS1, AQP1, RERGL, CFTR, GALNT6, BTF3, CLSPN, LRFN2, NLN, FRMPD4, TAFA1, IRAK2, FBXO34, SLC25A37, CNIH3, ECHDC3, RGS6, ABCD2, STAG1, ARHGAP10, C1QTNF4, CLVS1, SPP1, MARCHF11, NTRK3, PPFIA4, BCAT1, GSTO2, DPCD, SBSPON, FAM222A, OLR1, HLA-DOA, MAPKAPK5, CRYAB, TSPAN6, HLA-DQA1, BOK, CHADL, SLC14A1, RRP15, GLIPR2, MTURN, GCSH, MRPL33, DPY19L2, ATP8B3, WDFY4, CA10, AIF1L, YIPF6, PRKG2, SLC5A8, FAM78B, PLEKHB1, CDH7, ERBIN, SMAD3, TEX30, HCRTR1, TMEM266, TMEM125, LDB2, H2AC6, SOX8, SRPK1, ZNF157, PLP1, MAL, MYO16, PDIA2, DIPK1C, UEVLD, THPO, TM4SF18, ADCYAP1, UHRF1, TOP3B, TYMS, GINM1, MRPS11, IL13RA1, CHRNA7, POC1A, TOE1, FGD4, CNTN2, ZSCAN29, FSIP1, EXD2, USP28, BCAS1, PTS, TJP2, SMIM14, KCNH1, SLF2, PLEKHA4, CR1, CERCAM, ERMN, THBS2, TMEM229A, ZFAT, APOO, CTNNA3, EXT1, CDH22, MYLK, CD53, SKIC8, TRMU, PAFAH2, KIF3B, ANKHD1-EIF4EBP3, STK36, CD8A, IFNGR1, PPP1CB, TSLIG3A, TMEM164, ZNF331, HSPH1, ASPA, CYB5R2, NPAS2, RELN, MKNK1, SOHLH2, CHRAC1, SNX9, GLT8D2, YBX2, WDR25, GRM7, NMRK1, HAPLN2, KIF6, PNRC1, NENF, GDPD3, GALNT17, TFEB, DCLK3, CCKBR, B9D1, CD69, SPIN3, DPY19L1, FCMR, RPL12, MOG, ATF3, DNAI1, LILRA4, ADGRL2, DPT, ENTPD7, SLC26A9, ABLIM3, UNC5D, PAK5, RBP1, SOD2, NWD2, NTNG1, NEMP2, PDK4, VRK2, TENM4, GXYLT2, RHBDL2, ERAP1, CERS2, NKX6-2, ELOVL6, TPRA1, CBFB, GRAMD2A, TOB2, VIT, PTPN3, LDB3, PITPNM2, SCN8A, TMEM63A, FGD6, ELOVL5, TINAG, MYO1E, TAF7L, CRLF1, IGF2BP2, HLA-DRB1, S100B, VWA3A, CENPU, MXI1, NFIA, IPO5, HHIP, SOWAHC, SERPINB8, CYREN, IQGAP3, FHIT, RASA4B, CLDN11, RABGGTB, CEP72, NFIL3, LGR6, DLGAP2, PARM1, PSMC2, RDX, CD9, CFAP276, SRRM4, L3HYPDH, TNFAIP6, CCDC73, RGPD4, RPS20, PALM3, RDH11, PRR14L, FAM107B, UCK2, CYP2C8, KCNJ3, MYOT, LRRTM1, SLC35D2, SLC37A1, DRAM1, SF3B6, QTGAL, PCDHB5, KSR2, HORMAD1, HRH2, APBA1, SLC39A8, CLEC17A, YWHAQ, PIK3R5, MKRN2, THBD, ALDH1L1, MOBP, DNAJC22, COX10, BLOC1S2, ARHGEF9, MTCL1, PCDH19, COA4, ZNF467, CD80, MRPS14, STAG2, BCL2L10, LRP2, CACNG3, THEM6, CORO1C, SCUBE3, UNC79, ZNF266, GIMAP8, EXO1, BMP8B, CPA6, DLEU7, PRR18, FOXF2, LIPE, SMCO2, TMEM144, FOXJ3, CD22, PTK2, RUNX3, ISOC1, HSPA2, SLC45A3, PSCA, GRIN2B, HMGN4, MYT1L, CLSTN2, FLRT2, LRRK1, EIF2AK4, CAMSAP1, SERPINE1, GPR37, NOAZFP, BMPER, POLR1A, ADARB2, ZFYVE27, CFAP61, SLC35F4, RELT, CARNS1, ARHGEF7, LRRC9, ZC3HAV1L, RAP1B, GLYR1, TRAK1, NEDD1, RPS27L, IRAK4, CIMAP3, CCDC85C, CHP1, MAG, ITPKB, LAMB1, SYT9, ME3, CAPN3, IFIT5, SHANK2, IL12RB2, WDR93, ADCY10, MRTO4, H3-3B, HBEGF, CMTM8, TLN2, IL1RAPL2, RGS8, PTHLH, PRIMA1, SPRY1, PPP1R36, FOLH1, FHOD3, CALB1, RTKN2, HCLS1, RAB8B, CCP110, RTN4R, INTS9, UFSP2, BANP, HYAL4, ARHGAP28, RBP7, KLRC1, EPHA4, HCRTR2, CLDN14, KALRN, PTPRB, HADHB, POLN, CCL5, GABRA6, ACBD5, SERPINH1, FAM163A, PYHIN1, NYAP2, CLNK, CDKN1B, FN1, TMBIM1, CLEC7A, SLC2A9, MSANTD3, SCARB2, FADS1, ETF1, FGD5, CLN6, NIPAL2, FOXP1, TMC6, DACT1, TARS3, RP2, NTPCR, SOAT1, CHRNA9, TWF2, CFAP73, DRP2, SYNE3, ATP6V0A4, EPHA5, SDHB, PSMC1, KAT2B, RTKN, PDCL, ESRRG, BRINP2, IFIT2, LYPD8, CAPRIN2, OSTC, PHLDB1, CFAP92, KLRC2, CRY1, ARL6, MAGI1, DOK5, GYPC, DNAH17, COL4A5, ASTN1, ENDOD1, BMAL1, TRIM55, GALNT15, CDH1, HMSD, SKAP1, PACC1, NR4A2, BPI, PTPRG, ARLN, SLC44A5, PLLP, LSM8, FRS2, MRPS25, RIMS1, SCN1A, MFHAS1, THNSL2, FAM20A, EYA1, MEIG1, QDPR, LAMP2, NPY, MYBL1, KDSR, GDNF, SLC29A4, PRB1, TTYH2, SPIRE2, PLPP2, SCD5, VAV3, SYCE1, JPH1, CYP2J2, SAMD5, NAT1, C1orf141, TBC1D12, BTN2A2, MPL, PSG8, PIGA, CLEC5A, LPCAT2, CILK1, MPPED2, ZNF74, ZNF524, PKIG, SH3TC2, SCML1, QKI, CR1L, BTN3A1, KLHL6, DCLK1, SLC39A14, CNP, HSF5, HTR1A, EPHA3, PKM, DIAPH1, TRIM17, HAUS7, CUZD1, CXCR4, CCDC24, SOX17, CALHM5, POLR2M, JAM2, TMEM132B, BEST1, GPR78, GM2A, ZNF765, APOL2, CLCA4, BCL2, LAMA3, KCNH8, CDH8, ZKSCAN3, DCX, DMRT2, SGK2, SERINC1, ANKRD22, HTT, TF, FCHSD2, MRAP2, MAGT1, SRGAP1, ARSI, LGR5, H2BC3, SCD, PDZRN3, MANBA, HERC5, KIF19, SLC31A2, ARHGAP32, CFL2, RASGRP3, TPH2, LANCL2, LINGO2, LRRC63, GLTP, LSMEM2, LRRTM3, IFT122, CA14, PELI1, AFAP1L2, PADI2, KCNT2, KLHL9, ZNF621, PHETA2, PYCR1, CCDC85A, LITAF, PIEZO2, VIP, ASB18, RFTN2, CCN4, TAMM41, GRP, ENTPD3, RPS17, ATP7A, MTUS2, MCAM, INHA, TSPAN15, NIPA1, SGPP2, CELF1, ZCWPW1, CAMLG, PIK3C2G, FAM180A, RGS5, KHDRBS2, ILDR2, PLEKHG3, PARP16, SYBU, COLQ, ARHGEF33, FKBP5, SEMA3B, SPATA9, LIG3, ABTB3, LTBP2, SEMA3G, SFTPD, GLO1, FZD4, PLIN3, ANGPTL2, EFNA1, CPS1, DYNC1LI2, S100A9, TRPV5, RGPD8, BICC1, RBFOX2, NPC2, CHST6, PBX1, ADSL, PPP1R1A, ZNF570, IRF2BP2, CDK18, RTP1, RFC4, NCR3LG1, TP53TG5, CDKN2B, SORCS1, MROH8, CNKSR3, WBP2NL, ANKRD62, ZNF343, CHCHD6, OPALIN, ERBB3, BPIFC, GAL3ST1, SEC24A, TRIM2, WIF1, DPP6, SRGAP3, IGSF3, MUS81, HK2, RTP4, GCNT4, ALDH1A3, PALS1, COLEC10, GIPR, PTBP2, SPAG1, FLNC, PCNT, KIZ, MME, PROM2, ESCO2, RERG, GNA13, BACE2, ARMC9, KIF16B, CUX2, FAM81B, CLK2, TRDN, FGF1, CHRFAM7A, QPCT, REEP1, ADGRF4, TMED7-TICAM2, ADAM29, CPEB3, SOX10, PAPSS2, SEMA3E, ZAN, MX1, XKR4, SHE, MARCHF4, ANLN, NR0B1, IKZF2, EPHX4, EP400, ADAMTS14, ANKRD34B, DOCK5, MYO5C, FBXO40, MUC4, ICAM1, PRKCE, NBPF11, GLDN, ENPP1, PTGFRN, RACGAP1, RABL2A, EIPR1, CHST13, KCNA4, GPRC5B, ZNF699, MYRF, SMYD4, TMEM178B, PLCXD2, DGKA, EDA2R, CNTNAP5, PPM1L, TMEM156, NAV2, EDARADD, RSPO2, SLC25A31, CCDC149, TMEM235, CD52, CYTIP, GNB3, KCNK13, SALL4, ITGA2, PODXL, PCOLCE2, ZNF281, MAP6, SIAH3, OLIG2, POU2F2, RSPO4, PCDHB11, NAPRT, KLK6, UNC13D, FAM184B, FRZB, MCHR2, CCDC150, PDPR, SRR

Column: NIHMS1664991-supplement-1664991_Supp_Tab2.xlsx-SME_Cor_Stats-Gene; NIHMS1664991-supplement-1664991_Supp_Tab2.xlsx-SME_Univariate_Stats-Gene
Genes (2459): TSLIG3B, HK2, DUSP6, CRBN, KLF6, TM4SF18, AGR3, CFAP119, SYT15, ZFHX2, KANK1, TXNDC11, CCNB3, KLRF1, GMPR, PATL1, APEX2, DLL4, DKK3, LVRN, EPB41L4A, PDZK1, PCNX2, CMTM7, DOCK5, PPP2R2B, TMSB4X, CUL1, ELMOD1, DCLK1, RP1, NTSR1, NSUN6, UPK2, MAGT1, SEZ6, FRS3, SNPH, DHRS9, USP40, PPP1CB, ME3, WASF1, CCDC92, HMGB2, CREB3L2, FAM110A, SDHB, COA3, FBXW9, FETUB, PPIL6, QKI, DCAF11, TOR2A, ALOX12B, SETD2, TTC29, SAFB2, ANKRD9, GAB2, VDAC2, STK31, RUFY1, FAAP100, CASD1, CENPO, EMC6, DPT, KLRC1, PAK5, TEX38, SRI, LRRC4, LRRTM1, NEMP2, PMEL, EPHA4, KATNA1, TRIM29, EMX1, ESRRB, DVL1, FZD4, C8orf82, OTUD7B, PAK4, CMTR1, ROCK1, ABCA13, ALG5, PPM1A, RPS6KA1, RASGEF1A, LRTM2, TSSK3, DYNC1I1, BAZ2B, MEI1, PCGF5, C11orf96, MFAP1, MED14, ZNF850, USP48, ZNF513, SERPINB6, TLK2, PPP2R3A, FRMD4B, GLA, GRHL2, NOSIP, KIF17, FCRLB, MARCHF4, SMS, HPN, NUDT13, NPTN, ARMC8, STK35, LRRC8B, LRFN2, PGAP2, SLC7A6OS, RNF13, SRRM4, SYT3, TNC, ZBTB18, TSPAN6, CRIP3, QRSL1, FNTB, SLC24A1, MYO1E, TOMM40L, PAPPA, RAG1, E2F6, GPR108, PDGFD, ATRX, SPINT1, DPYS, HDAC1, FAM174B, LGR5, ITGB2, DNAJC19, TM9SF3, SKIC8, BRD8, VPS25, CASKIN1, KIFC1, IL1RAP, EMP1, TYW1, ADAM22, IFRD1, MED9, TIMM23B, ZP3, MYORG, ZDHHC18, NID2, MYPOP, KIF11, BLID, KLHDC9, USP38, CDK12, TENT4A, MOSPD3, DGKD, MXI1, ENPP4, DACT1, CPNE4, DISC1, LRRC73, ALS2, TTC9B, CYP2J2, TCF3, CERS6, DCAF5, UXS1, ARPP19, GPATCH4, TAF3, SATB2, ARF4, RPL37A, UROC1, PRR5L, ST6GALNAC4, ZNF160, CLN6, APRT, RNF130, OTOGL, IFT54, PARVG, DTX1, MSX2, PALM2AKAP2, EPOP, FAT3, GRXCR1, PFDN1, ZFP14, SLC19A2, TAX1BP3, DLG2, SLC2A5, ADAM12, TTC27, PHLPP1, ATF3, HNRNPU, PLEKHH3, GMFG, MATR3, LOXL3, BRDT, DYRK1B, PWWP2B, ARHGAP11B, ARL4D, ECSCR, OBSL1, RGS6, SIPA1L1, STAG1, RASAL3, MYRIP, HMGN3, MAP4K4, TMEM179B, SPATA45, MOBP, NAT10, ESF1, CUTA, HTR6, VPS52, FAM186B, ZNF777, TRPV4, EPHB6, EOLA2, BCAT2, FAF1, ATP6V0A4, SEC14L6, FAAP20, WWTR1, ADGB, LSM7, LRRC20, SCN11A, TMA7, C11orf65, DYNC1LI2, PIERCE1, MDN1, CCDC150, UTP14C, TENM2, GTF2IRD2B, VPS33B, RAD21L1, TCF12, ERN1, LRATD1, DDX25, CPLANE2, CSMD1, FASTKD3, SLIT2, EMSY, SLC26A4, NFIA, HIF3A, DRC8, FGF1, USP8, P2RY13, CA7, CYTH3, RAD9B, HAS1, JAGN1, SHC3, IRF2, GPRC5A, SLC25A5, NUBP2, TOMM20L, SYK, FBXW7, TBL1XR1, GLIS2, RPE, HLA-F, RSAD1, EPB41L4B, JPH1, THRB, PLA1A, SMTNL2, ZNF320, FAM162A, SLF2, EFCAB6, GPR156, ANKRD23, MEP1B, EPRS1, BCL7C, FANCC, SS18L1, RELN, B3GNT7, TM4SF1, DUSP3, CPA4, TMTC2, RAB27A, FAM120A, C3orf62, NAPRT, NUDCD2, CLEC14A, WFDC3, SFMBT2, REL, GFOD1, UNK, ROS1, UROS, AMMECR1L, GLIPR1L2, EMC8, NUDC, PLXNA2, MED31, RALB, NADK, IGF2BP3, KCNH8, TEKT5, MT1M, CYREN, SOD2, PUM3, GZF1, CCSER2, NDUFC2-KCTD14, CAV3, KCNC2, CSRNP3, CCDC78, ERCC3, DNAJB12, TCEAL3, SYT7, COL4A5, AFF2, ST6GALNAC2, MRPL45, NEMF, DLX5, NUP93, GAS2L1, CXCR4, C2orf72, UQCRQ, MEIS3, GABRG2, CACNG4, ARL15, GINM1, AFMID, ANGPTL6, ZNF629, DCTN5, UEVLD, ITGA2B, CLNK, ALPK1, TAF4, MUS81, DCTN4, COL12A1, KCTD3, NOMO2, PLEKHO1, SAXO1, MEIS1, MED12L, PDPN, IRAG1, FRMPD4, RNF17, CALHM2, FOLH1, CX3CL1, CHRNA6, RRN3, STUM, C1orf116, TXNRD2, FBXO40, LRRC63, CILK1, AGBL1, ACTR10, ASNS, TIMM8B, NFKBIA, CLP1, RABL3, HBEGF, LST1, PLCD3, SLC25A24, FBL, FNDC9, CALD1, POSTN, UNC5D, TRNP1, FAM124A, COX5A, IZUMO4, EWSR1, SPIRE1, C1orf115, SPATC1, RAD51B, MRPL9, TCF19, SH3RF2, EDA, ADAMTS2, ACTC1, PCBD2, PTPRR, LRRC27, CIB4, CAMSAP1, PHETA1, AGTPBP1, WIPI2, FHDC1, KLHL6, MON2, KBTBD4, RXFP2, PECAM1, MYO1F, MAP2K4, TRIM21, RAB2B, ZNF189, RAP1A, POU2AF1, SLC39A12, PSMB8, CCDC86, NPRL3, POLN, MBD1, CPSF1, CR1, DNAJC5B, FYN, ZBTB20, RPL15, ZNF652, RNMT, HTT, IGFN1, SSBP1, ATPAF1, CCR3, FAM9B, FCER1G, LTB4R2, MROH8, SLC38A2, SLC25A46, SLC35E4, MAEA, HPS4, AGK, SRSF4, KAT2B, CCR10, PRICKLE4, RAB40B, NHLRC3, CALHM1, LBHD1, BLTP1, TIRAP, ZDHHC23, SLU7, SAMHD1, C9orf153, SOWAHA, FLRT1, LATS2, DNAJC15, RGS8, ACYP2, FBXL16, TTC23, CYP2S1, ACOT4, SELENOF, RPL34, TTC39A, ZNF343, SAMD5, EARS2, ANO4, RHBDL2, EEA1, WASF2, CLEC7A, CFLAR, GRAMD4, DNAJB9, GART, SERINC2, RDH13, KIAA2013, CARD10, MSANTD3-TMEFF1, NME4, CAMK1, RPL35A, KLHDC1, CCKAR, HECTD1, GATAD2A, NCOR1, SLC29A2, PALM3, PTPN3, SCAMP1, SLC9A9, NEU3, ESM1, TSEN54, CRIPTO, NASP, SAMSN1, MSRB1, DCUN1D4, ERFE, FAM120AOS, TJP1, NUP160, SLC1A1, PODNL1, CCDC47, MSH4, GPATCH8, CD86, GDE1, RASGEF1B, ARK2N, SULF1, NINL, PCDH8, ZNF77, NPAS2, TRIM67, GFM2, CFTR, TANC2, OTULINL, FBP1, FGF22, CBFB, ICMT, SLFNL1, TRIM25, USP43, DENND4C, PIEZO2, TTC5, ZNF12, MRPS25, CNTNAP5, NEDD1, LHX2, RP2, CYCS, MRRF, NT5C2, DRC3, SPTBN2, EPM2A, XPO5, CWC25, ZNF74, NELFE, KCTD1, SH2D4B, CHD1L, ABTB3, SGPP2, ZBTB7A, LSMEM2, TMEM164, GPR75-ASB3, CTPS2, MYCL, COQ10A, VEGFA, MCM10, RAB12, MYH7, ERC2, PPP6R1, RC3H1, MAX, PPP1R13L, ARID4B, TAF15, MPZL3, CAMK2B, EFCAB8, FRYL, ABCC3, ZNF132, RSRC2, A2M, AQP9, CLEC2A, WDR77, PGBD1, FRMD7, ZNF721, GPA33, HECA, AKAP6, POLD1, NUDT16, DCPS, LTK, PCDH19, SLC39A14, SURF4, PIK3R5, RFC2, HNRNPA3, ZNF83, FBXL7, INTS5, UBE2G2, DGCR2, SERPINF2, MRPL24, MRPL43, FGF7, KIF13A, ANKS3, TCEAL9, MRPL34, PPP1R10, VSTM2A, NOX5, PGBD5, ANP32B, RBIS, DHRS3, KDM6A, OSER1, AVEN, DDN, SNRNP25, CYP4V2, MED13L, HPS1, CRY1, PHB1, OIT3, GAL3ST1, ZNF462, CPPED1, EVI2B, CIMAP3, ZNF329, ADARB1, RTP5, ITSN2, TMEM221, ZC4H2, DCT, NT5C3A, ATP5F1C, POU2F3, LNX1, TADA1, APBA1, CHST15, IDO2, PSME4, CACNA1H, EPHA5, IFT122, TMEM143, UBL4A, ELAVL4, DCPH1, MMP15, CYB561, DENND2A, RPL12, DICER1, ZFHX4, GRK7, MOSPD2, TLNRD1, IL13RA1, FMO4, PIGW, CTNNA3, IL32, HECW1, SLC7A7, ACOT2, PPM1F, DGKZ, YLPM1, CPA6, TAFA1, PIK3CB, ZNF408, ST18, AKAP1, OCIAD2, GALE, C2orf80, SETD5, ACRBP, CMTM8, FGFR3, BAIAP2L1, TPGS2, CCDC39, UBE2T, CLEC4D, ZFAND2B, ELOVL6, PPP2R2D, DIPK1B, SEZ6L, RNF168, SPI1, OLFM3, HAVCR2, LINGO3, CDH7, TWF2, RAMAC, SGK1, WASHC3, TUBB6, OFD1, FAHD2A, SGCG, NEFM, SMC3, PHC1, PYCR1, NAALADL2, COXFA4, C1QTNF4, PODXL2, UBE2D3, MON1B, PWWP2A, ZNF785, FTCD, NINJ2, GLYATL1, CHCHD10, RNF14, NRXN1, SIRPB2, C21orf91, COQ6, ABCF1, POLR2K, STK32C, KLHL32, GLYR1, NEDD4L, SCN8A, SPINDOC, NEURL1B, TSPAN13, LSM14A, GPR161, WIF1, FXR1, BTBD1, ANKRD34C, NANOS3, SRPK2, KCNJ3, INSC, IL1RAPL2, ATRAID, DUSP9, FAM186A, IMP4, CDKL3, EEF1B2, DPH6, GSTK1, GRAMD2B, FBXO6, IGF2BP2, BBS2, DDX27, CLCN3, ENPP5, IK, B3GALT6, CHST8, ISG20L2, IWS1, CHRNA3, NTRK3, SLC16A9, PGPEP1, CADPS, SLC5A11, EI24, DAP, BTG2, IDI1, PPP1R1A, MBD3, UQCRC2, DPCD, ANKRD13A, MINAR1, ARHGAP29, ELOC, RBM15, CARMIL2, LSM12, UQCC2, IRAK3, TTLL1, SMC1A, GABRB3, ARMH1, RTN4R, FGF12, YRDC, KDM7A, KLHL42, SLC29A4, GOLIM4, ADAMTS1, LAT2, MED6, AREG, LRRTM2, SEMA5B, TMEM132A, EXD2, ZFYVE28, RHOT1, DCTN2, ALPK3, NSG2, CD200, CRHBP, PDZD11, ZNF620, PKHD1L1, UGT2B15, GPD1L, GOLGA4, PIP4K2A, B4GALT6, ACTN1, DDX46, IAH1, RHBDD1, GAP43, ZNF467, FILIP1, RDX, ERH, PKP4, SIAH2, GTF3A, CYB5D1, HILPDA, MEIG1, RUNDC3A, TMEM9, CPLX2, TSTD2, TSPAN31, CBX6, PDZRN3, TRIM22, SLC25A13, ACER3, SPMIP5, ZBTB7C, NAA30, NTAQ1, PLK2, NME1-NME2, LSM10, INPPL1, SETD3, ID1, SVOPL, CSNK1G2, CEP68, PRX, RCSD1, SYBU, NFE2L2, CELF1, SRGAP1, TMC7, RADIL, ZNF43, RECQL5, APEH, TMIGD3, MRLN, PSMA8, NPIPB15, SPATA6, INPP1, SHISAL2A, GIGYF2, ELP3, MTCL1, MRPL36, OXLD1, H2BC18, WSB1, GAL3ST3, CFAP53, TMEM253, SHISA9, RAB3IP, ZSWIM6, GPCPD1, H2BC3, MAP3K14, ETV1, CDC42BPA, HLA-DQA1, NSMCE1, MREG, PTBP2, GSAP, GALT, CLVS2, EXD1, AK7, ZNF326, PNN, RNF122, CNKSR3, RABGGTB, ANGPTL2, ENDOG, PPFIBP2, OLAH, CARD19, BMP8A, BCL2L10, MRTFB, RRP7A, LMO2, CIITA, BDP1, SLC2A12, ABCC11, SLITRK1, PTN, RNF31, ELK1, CPEB4, CACNB4, EGR2, TCAF2, ACP3, GCSH, SMURF1, FOXJ3, CDC42EP3, ZNF611, GDPD3, CNRIP1, LIMA1, PPP1R36, FRAS1, TGFA, TMEM14A, CRABP1, DLAT, PPM1E, CCDC146, DAPK2, ABHD12B, HNRNPD, RPS14, VPS41, ACVRL1, GDPD1, BIRC6, PPM1B, CARD11, ELF4, CCSER1, MMACHC, PSMG1, CPTP, PCSK2, TFCP2, SHROOM4, TMEM237, MECR, RCC1, ANKRD55, PFDN6, SLC60A1, PLCL1, ARRDC5, USF2, GALNT6, ATM, NEK8, FAM50B, HDHD2, SYNCRIP, EHHADH, TIPE1, DRP2, CCDC88A, MTPAP, GIT1, C16orf46, TPBG, CEP97, ARMC9, PNPLA3, LAPTM5, GON4L, SLC4A3, MAFB, TXNDC16, HSPH1, NHSL1, TSPAN15, CLK4, ZNF335, BTBD8, RNF141, EIF4E3, ANKRD66, FABP3, SPIN3, TNFAIP2, STK4, ANO1, NUP210L, MYO3B, ZNF205, DLEC1, SMARCC1, MORC1, NRDC, TRPV6, RPL14, IFIT2, GALNT10, INCENP, LRRC40, SDK1, SYPL1, DHX16, RHOU, CDH2, MDC1, CPQ, ZCWPW1, DLG1, CLDN5, PLPPR1, INPP5E, HEMK1, SMAD2, DZIP1L, CLDN20, GRM7, MX1, CYP4X1, HLA-DRB5, WNT10A, ACSS2, GPAT3, SVEP1, CFAP141, LIN7B, C5orf22, P4HA3, RALGAPB, CD55, ASPA, NECTIN2, SLC30A3, ARID3B, TIMP1, SLC38A6, KANK4, LDHC, CDH5, GET4, MBOAT1, PARP12, USO1, TINAGL1, KCNV1, SEC11A, STARD13, SPTLC2, DGKH, PYHIN1, TBC1D2B, C19orf18, AMPD3, UGCG, CSRP2, TRAPPC3, ADGRL2, COLGALT2, PPP3CA, SERTM1, CD72, ZC3H12D, PDE2A, DNAAF1, TP63, CR1L, GSE1, SLC25A12, NUP88, PSMB7, ELF2, HLA-E, TSPYL1, TMEM123, GOSR1, DHDH, DRAM1, XRCC3, PGM1, TCHP, RWDD2B, NECAB2, ADPRS, EP300, ZNF839, BCL2, LTBP4, HPCAL4, TARS3, SLC22A15, TUB, PRPS2, TMEM107, ZNF507, RIN3, ZC3H18, RP1L1, PIGM, TPRA1, RPL30, RUFY3, NUDT4, IRF4, ZNF28, MAGIX, RIOK3, DNM3, AASS, UGT8, DENND2D, WDFY2, GOLT1B, SCRN3, KDM1A, MTF1, SPTB, ZNF146, UXT, MUTYH, BMP4, CCDC154, TMEM74B, PYGM, EFR3B, WNT5B, IGSF3, GALNT11, TEKT3, STX11, LAMA2, FSD2, SLC35A4, FANCG, SGMS1, ZNF717, ARHGAP32, JMJD6, NANOS1, PHF5A, DPYSL4, NEK7, PPP1R3C, LPA, GPR143, RFK, ZNF587, MFN1, RGS14, PILRA, CDYL2, INO80, GRIP1, TDP1, TRIM69, GPHB5, CPSF3, TCEAL6, TEX11, TMEM70, TMEM156, RAPGEF4, REEP1, TBC1D30, NFRKB, C9orf85, GSTO2, MGAT4B, SUSD5, RDH11, DGKG, C10orf105, HINT1, C2CD4C, RGPD1, TRIM27, TSPAN14, ZBED3, FPR1, WSCD2, LRP6, LZTFL1, ATP5PF, NCS1, INTS13, TMEM203, GPR180, HHIP, ZNF70, MSRA, PTS, MSANTD2, FCHSD2, TMEM132B, EFS, CCDC85B, LRRC38, GCNT4, ERMN, OGT, BEST3, SLC27A3, TCP10L, AKAP12, USP46, FBXL5, SEPTIN5, SACK1H, ARL4C, ATP5MJ, PTGS2, CDC123, KIDINS220, TNNC2, RTTN, CCZ1, FASTK, PLA2G2C, RFT1, BCL2L14, FGD2, THAP11, MEGF11, ISYNA1, CLEC17A, CDC14A, RHOC, NSUN3, STAR, ADM, IL7R, IFT52, GNA13, GATA2, POLR1D, RNF125, MATCAP2, MRPL38, ENTPD5, LILRB2, GLIPR2, GBP4, SCARF2, MLLT1, OSBPL9, TRMT1, SCAF4, TMCC3, FAM53C, TP53INP1, ADAMTS8, COXFA4L3, RIPK1, IGFBP6, OAS1, FHAD1, BTBD3, STS, GAA, SPINK9, INSM2, EREG, HNRNPM, SLC25A36, ATP13A3, KIF3A, SHROOM2, WHAMM, UPF3B, NUCLEOLIN, BANP, HCLS1, BTF3L4, SEMA3C, ZBTB47, F11R, ZNF765, USH2A, SERPINH1, SNRPA1, ATP7A, MOCS1, ZRANB3, GMEB1, IGF2, EIF3J, ST6GAL2, CHD2, HSPBP1, MGA, CA4, SPIRE2, NOX3, HEYL, MKKS, ADAMTS20, DRC9, GLI3, BORCS8-MEF2B, SEMA6B, ARMC6, SAR1B, BMP8B, OPN4, NRSN1, COMMD1, CISD3, CENPU, ITM2A, ZHX3, STAG2, CYP27A1, DBH, UNC13C, MGAM2, VSTM2L, GTF2H5, ARL8B, PDE4B, LIPG, ZNF610, HNRNPA2B1, BLOC1S2, GABRB2, HTR2A, SMAD3, MCL1, ZNF678, AATF, AMER1, SPATS2L, CCDC25, HOMER2, GABPB1, PRMT8, ERBIN, C1GALT1C1L, FAM89A, PSMC3IP, DRG2, ACD, NXPE3, RBPJ, OSCAR, GMFB, RPL32, PIN1, B3GNT6, JAM3, SBSPON, CES2, ZNF528, STX4, ELAPOR2, DLL3, CCND3, CACNA1E, PSMD5, ALKBH7, HAPLN3, TRPM6, DNAJA2, IL10RB, ZPLD1, CPA2, PROCA1, ELOVL5, VIRMA, UQCC4, PCSK1N, RARA, ABCG2, ZFP64, ATP10B, FBF1, KLKB1, BCORL1, CCDC134, BUB1, ZNF805, NMNAT1, AJAP1, MYO10, SOX17, XKR6, KIAA1143, S100Z, ATRNL1, LRRC1, FAM222B, POC1B, IFI16, ENTREP1, CARD14, SRSF7, SAP130, ZDHHC20, PBRM1, SAFB, PRTFDC1, CFAP161, SNORC, ACSM1, NDUFA2, NUP43, MINDY3, PRKAR2B, PKIG, RTF1, TRIM56, CFDP1, IL17RD, TULP4, LYPD8, PPIL2, CLIP1, PRRC2C, LANCL1, OTUD1, ASPHD2, KIF25, YKT6, SENP2, COG2, DIP2A, LDB3, VHL, COX19, NEK6, DACH1, CD80, FAM107B, GOLGA1, PHTF1, GPR61, MPHOSPH8, COX7A2L, CYP19A1, RBBP5, GPR158, SIK3, ATG101, SIVA1, RNF214, SIN3A, FKBP5, LCK, LAMB3, MSH3, RHBDF2, PRIMA1, PLAAT3, ATP5MC3, TRHDE, KMT2E, MCTS1, ENPP6, TRIB1, FZD3, HSPB3, GALM, BRME1, LAMB4, LIMS1, CHST2, RASAL1, ISG20, KHDC4, DOCK10, ADAT1, RPGRIP1, ZMAT2, ANP32A, ZNF385C, MAP3K13, MUC4, CCDC141, CNIH3, JMJD8, RNF166, CDK6, BCS1L, TCEAL5, VAPA, GAPVD1, ANXA4, ZNF397, KIF6, CDK11B, MRPS11, ZDHHC22, KDM5A, USP50, CASQ2, DNAJC4, CHST13, OLFM1, BRINP2, L1TD1, CDC42EP1, PNPT1, IL4R, RND3, GALR1, KANSL2, TUSC3, STRN3, GLRB, NEIL1, SH3TC2, PIK3AP1, RNF20, PSMB1, RRP8, UGDH, MIIP, LMBR1, SYT9, IVNS1ABP, WDR36, RIN2, GNB5, IL21R, NFATC1, RANBP9, MCRIP1, ABCC12, NLRP3, CDC37, FHIT, CD53, ZNF136, ADAMTS14, MTHFD1, NFKBIZ, PIGU, CUL7, ARRDC3, LPAR1, TMEM106C, ADAM23, CCDC73, DGCR6, CPS1, WDFY4, MAFK, EDARADD, CEP55, RAD51, ENOSF1, CPM, CDH1, CLCA4, FRMD5, CHPF2, OLFML2B, GTF2A2, ZNF266, ESR2, DYRK2, TRIM2, CFAP57, RFC5, SHISAL1, RPUSD1, ZC3H13, MKLN1, RO60, CUX2, CHST6, TM2D3, TSPAN17, SETD6, ZNF415, FBXO47, SART3, TCN2, LPO, DENR, DEFB134, METTL1, CD84, CELSR3, CALHM5, DEF8, ADIPOR2, SSC4D, GABPB2, MND1, VPS26B, DUSP5, KLHL17, GRM5, HLA-DRB1, ISG15, KIAA1958, MYBL1, EXOC6B, ELN, ADAMTSL3, WIPF1, KCNE2, RNF26, ADAMTS18, RAB3C, CCDC71, SH3D19, ABHD1, NRK, NDUFA6, TTC21B, KLF3, STK36, KRT8, MAP6, LSM11, SLC2A8, PDP1, TAF1, C2orf81, CLIC4, TMEM33, MMS22L, RASGRP3, TMEM238, OASL, PRR5, GRSF1, ITGA2, STK3, TELO2, TAL1, FAM222A, NTNG1, BICD1, FAM228B, CECR2, SLCO1A2, CFAP45, NSRP1, SLC35F1, IDH3A, FOLR2, MAB21L1, NEK3, C3AR1, PLA2G4E, CD69, CHD7, RING1, NNT, PEAK1, TGFB1, LRRN3, RPAP1, PLEKHA4, GAS6, UACA, VPS13A, XPR1, ZNF608, NCOA7, ARL2BP, ABCA5, SHCBP1L, NAPB, PHKB, SCPEP1, TRIM59, VCAN, ATG2A, NRARP, ZFYVE16, NAA60, COQ9, SLC15A5, NOL6, ZNF263, S100PBP, MARVELD3, CXCL14, ERICH3, PHACTR1, ZNF586, CNOT9, HRH2, FAM161A, CFAP77, ANKRD2, TBL3, OCA2, SPSB3, ENDOD1, GADL1, CD151, BFSP1, CCNL2, EYA2, GALNT17, UBALD1, TMF1, ZNHIT3, HESX1, NUDT17, HIRIP3, SCNN1G, AP2A2, IFT46, RFTN2, BST2, ZNF48, RALY, DOLK, NEUROD6, HNRNPH1, SLC17A5, BICDL1, PCF11, WRNIP1, EXD3, TRIP4, ABCB4, SAMD13, USP3, LIG1, LMO7, ENPP1, TERF2, SECISBP2L, GRAP2, MDM2, ZNF644, ANAPC7, TMEM68, NIPSNAP2, USP20, SUCLG1, TNPO3, JAK3, EHMT2, BOD1L1, B3GALT1, UHRF2, MAP3K8, RPRD2, COMTD1, FBXW5, RBM28, SRSF3, LZIC, ASIC2, SUCLG2, TBC1D19, HSD17B3, CHURC1-FNTB, TAF12, SPEN, ADCYAP1, TUSC1, SLC39A10, KIF4A, ZYG11B, LRTM1, MRI1, FURIN, GRIA3, NUTF2, MAP3K12, PGC, GTF3C2, LPP, GTF2H3, SPDYA, SALL4, MTPN, MRPL27, ATP5MK, RAD9A, VPS28, IHO1, ANKRD34A, RUNDC1, TRIO, BAZ1B, PCDH12, IFNLR1, ADSS1, AFF4, DHODH, SPOCK3, ITGB7, PAFAH2, HIPK3, PMEPA1, TOP3B, NEURL4, PARG, CCDC124, RNASEH2B, TMEM178A, MESD, ABCD3, UFSP2, PRKX, QTGAL, SEMA6A, TNFRSF10C, CACNA1B, COL22A1, LGMN, SERGEF, ELF1, TSNAXIP1, DNAJC22, PPP2R2A, SLC37A2, ARID4A, SLC22A13, PICALM, DGUOK, XKR8, KNOP1, MPC2, TINF2, UTP14A, TRIM58, HSP90AA1, WNK2, PDLIM1, RAI14, NCR3LG1, AGBL5, SKAP1, MTDH, MTFR1, TMEM165, GRIN3A, DGCR6L, CLDN10, CASZ1, LAMC3, TPTE2, TLL2, NCKAP5, GFM1, POLD3, SMIM13, KRTAP5-11, LDLRAP1, ATF2, RITA1, ATG4A, CCDC34, GALNT12, UCK2, RBM42, PTP4A1, SGSM3, SLC7A13, UBN1, AGFG1, POFUT1, DUSP15, HLA-DOA, C5, BPI, PAK6, CNTN4, CCNE2, VIPAS39, CSE1L, PLEKHD1, RPS10-NUDT3, TRPT1, PTPRG, JOSD1, RPS27, ZNF708, VRK2, RND1, SLC16A14, ARMC2, GAREM1, ZNF682, VAV3, EIF5B, DNAAF11, LYPLA2, FUZ, KLHL35, PRR29, MOK, PRPF3, TMEM87A, HTR1A, HTATSF1, IFT70A, PPIE, TSFM, MYO18B, CD244, NDUFB10, ARMCX2, RHOBTB2, LMLN, C11orf87, SKI, HAAO, CTSV, BTNL9, NDUFS8, NDUFA12, PTPRE, KCNG1, OAT, CDC16, SMARCA2, HPGDS, DLK2, ST6GALNAC3, LPCAT2, CD22, RALBP1, CFAP95, PDE8A, DLGAP1, ZNF804A, RGS5, SLC35E3, LYN, FMO2, NPTXR, STRN, NPPC, PELI1, MEGF10, AFDN, KDM2A, ALCAM, ATXN2, FARSB, NPC2, MVP, CYTIP, PYY, MTHFD2, CLPB, RAB8B, MMP24OS, HOMEZ, FBXO41, EIF4E, SRPX2, SPATA16, GOLPH3, KLF11, CRACDL, CHRNB2, METTL9, CNNM3, STK32A, PPARA, PHF7, VWA3B, FUS, HIBCH, SMYD2, GNAL, MRPS2, CAPN3, ESCO2, OTUD3, DEXI, SEC23A, MAT2B, ZNF257, METAP1, ADIPOR1, RSRC1, NHSL3, PARM1, FBXO34, BMP2K, DOK4, METRNL, SCCPDH, ZNF502, TRAF7, APPBP2, ILK, ANKRD11, TOB1, RNF170, NEO1, DNAAF10, ZFP36L1, CFAP276, ARID1A, MDM4, SIRT5, IGDCC3, ZNF621, MESP1, MSL1, CASP1, LAMTOR5, REEP6, CD47, POU2AF3, ERCC4, HS6ST3, DGKE, SUN1, INPP5D, LY96, VPS36, KSR2, MAPK1, YIPF6, CTSH, CCDC122, ASB9, PACC1, SLC35D2, PLD1, AFF1, PPCDC, LRP3, PYROXD2, PAX5, ORC4, FBXO17, PCNT, FAAH2, INPP4A, PCYT1B, PURB, CTBP1, SELL, SUCNR1, CDCP1, CHADL, ABCC4, EIF3A, CLK2, TMC6, NPM2, ZNF460, MTMR12, BHLHE40, CREB5, SCIMP, RBPMS, TEAD4, PRR3, GTF2I, SLTM, ZEB2, RNPS1, CD226, CDK17, LRRTM4, PDE8B, PPFIA1, LITAF, ADAM15, GPR6, C14orf119, SRSF2, EMC9, ZNF619, EPC2, AIP, B4GALT1, ACSF2, URGCP, FBXO9, MRPS22, PCNA, TCEAL4, PCGF3, COL23A1, GCAT, SERINC5, C3orf80, YIPF4, EPN2, PRKCD, ZSCAN20, PRKCH, SPAG9, LRMDA, LMNTD1, SLC7A6, EIF2S2, KIF13B, ACAA2, IFI27L1, ARL6IP5, DST, TCTN3, GABRD, SEPTIN10, VOPP1, MCM3, CFAP97D1, LTO1, ADAMTSL2, PPIG, TTF1, AKR1D1, CENPI, PTPRN2, ROR2, COMMD10, ARHGEF37, TSPO, GADD45GIP1, NDUFS4, MTMR6, PEX11B, ANKRD30A, NF2, TPR, FGD4, ITGA7, ADRB1, RAVER1, KARS1, MEX3C, PABPC4L, MLLT6, DUS1L, LTBP1, HOOK2, CLEC4F, CUL4A, BCAS1, FOXF2, EIF4EBP1, MYOM2, CERS2, TOMM7, OAF, RAB9A, NRG3, CABP7, SEMA3G, ADNP, CHM, TFIP11, ADGRF5, PLEKHG1, ABHD17B, F2RL1, ARID2, PCDHB8, SUFU, MRTO4, FAHD2B, WFDC10B, RIT2, MEGF9, SRRM1, SLC29A3, IGFBP7, MAD2L1, ARPP21, CCDC85A, IKZF2, SHANK2, STXBP6, SLC14A2, RBBP6, DCAF6, CDK2AP1, PTCHD4, NTN1, TYMS, AMZ2, SLC2A9, AKR1C1, B3GNT5, IFNE, THAP7, EVC2, ZKSCAN5, THRA, SMDT1, SH3GL2, ZNF69, SEPTIN7, ARIH1, NT5C3B, ZNF814, HCRTR2, SCLT1, ANGPTL1, PPP3CB, GOLGB1, CYP20A1, PPP1R9A, RIMS1, TAS1R1, RTP1, DERA, PALS1, OSTN, UBR2, SPATS2, PARP10, ADAR, UHRF1, CDH22, TRIM38, MTUS1, TMEM11, CDKN1B, ASB8, NR4A3, MYH7B, COL4A6, BACE2, CAPN13, SIDT1, METAP2, ARHGAP31, SLITRK5, TCEANC, RBM4B, OCIAD1, TMEM234, TMCO4, RCVRN, RMDN1, PSG8, B4GALT2, POPDC3, CCHCR1, ADAM17, F11, SDR39U1, STING1, DHTKD1, BOD1, ARSA, KDM5B, CLDN11, BPTF, SPAG1, FAM114A1, GADD45B, PDAP1, ZDHHC19, SWSAP1, TIPIN, ACBD5, DHX9, IFFO2, PLD4, TAGLN2, DNAJC14, TP53TG5, SLC9A1, TMEM69, HEXIM1, FAM171A2, CD59, ATAD2B, CERT1, HCN3, RFPL2, ZNF439, SEC13, SLC9B1, CTR9, CHFR, KIAA1549L, PDE11A, BMS1, UPF3A, H2BC21, PDZD4, MED18, CABP4, LANCL2, IRF6, NPRL2, EIF4G3, SOS2, EXOSC2, PLAC9, BBLN, ABHD11, SLC71A1, DAXX, MAPRE3, TEX14, CLEC5A, SNAP47, ZNF761, ADSL, FADD, TBXAS1, PLXDC2, LSG1, PLCZ1, TMEM175, DPF3, PRDX3, DUSP1, PTRHD1, DNALI1, MTHFSD, AP5M1, CACNA1C, CCL5, MPEG1, PTCD3, EIF2AK4, PABIR3, MFF, POLR3D, NFKBIL1, SPRN, CYP24A1, QSOX2, TRAM1, XPC, OLR1, SPIDR, MKRN3, TAF11, DYDC1, COX20, UBL3, DMAC2, SLC9A4, SLC39A4, DLX2, ICA1, PARP4, SLAMF1, TMEM132D, SNRPD1, NPIPB4, RPLP0, KREMEN1, SRPK1, COL6A5, KCNE4, TRIM46, TOP1, ARAP2, SP110, LRATD2, PELP1, FRS2
